Gene lists read by software from the paper's tables and supplementary files (Rummagene). Names were converted to human gene symbols, whatever the organism studied; row order is not kept.

Genes (7): CCL2, CD163, CD86, GAPDH, IL10, IL1B, IL6
Column: CEJI-50-56191.nxml-Table_1-Gene

Paper: PMC12512120
